Paper: PMC13612225
Source: Rummagene, which extracts columns of genes from supplementary tables. Genes are given as human symbols even where the study used another organism, and not in the table's order.

Column: v1.xml-Table_1-Unnamed_3
Genes (5): ATM JAK1 PRDM1 SOCS1 STAT3

Column: 41375_2026_3049_MOESM1_ESM.pdf-25-APOC1
Genes (28): ALDH1A2 APOE CCL22 CD14 CTSD EEF1G FABP4 FPR1 G0S2 GZMB HPGD HSD11B1 IFITM3 LIPA MMP12 MT1G MT1H NAMPT NEFL PLIN2 RPL17 RPL26 S100A12 S100A8 S100A9 SPP1 TXN VCAN

Column: 41375_2026_3049_MOESM1_ESM.pdf-25-MMP12
Genes (36): ALOX15 AP1S2 APOBEC3A AREG ARL4C C1QB CA2 CCL17 CCL19 CD1C CSTB FBP1 FCN1 FSCN1 G0S2 GBP1 GBP5 JAML LAMP3 LYZ MARCKSL1 MT1G MT1X MT2A NR4A1 NR4A2 PLAAT4 PLIN2 RGS2 SPP1 TIMP1 TMEM176A TNFSF10 UBD VAMP5 WARS1

Column: 41375_2026_3049_MOESM4_ESM.xlsx-Table_S6-Unnamed_4; 41375_2026_3049_MOESM5_ESM.xlsx-Table_S6-Unnamed_4
Genes (172): ADGRL1 ADM AIMP1 ALOX5 ANXA1 APP AREG AXL BAG6 BMP8B BST2 BTLA C3 C5 CADM1 CAMP CCL13 CCL17 CCL18 CCL19 CCL2 CCL20 CCL22 CCL23 CCL24 CCL26 CCL28 CCL3 CCL3L1 CCL4 CCL4L2 CCL5 CCL7 CD160 CD1D CD200 CD226 CD28 CD40LG CD44 CD48 CD52 CD55 CD58 CD6 CD70 CD72 CD80 CD96 CD99 CKLF COPA CRTAM CSF1 CSF2 CTLA4 CXCL10 CXCL2 CXCR6 DLL3 DSC2 EFNA4 EFNB1 EFNB2 EGFR ENHO ENTPD1 EPO ERBB4 EREG ESAM FAM3C FASLG FCER2 FGF1 FGF2 FGF7 FGF9 FLT3LG GAS6 GHRL GPI GRN HEBP1 HGF HLA-B HLA-DPB1 HLA-E HLA-F HLA-G ICAM1 ICAM3 ICOSLG IGF1 IGFL2 IL13 IL15 IL16 IL1B IL24 IL34 IL6 JAG1 JAG2 JAM2 JAM3 KITLG KLRB1 L1CAM LAIR1 LAMP1 LGALS9 LTA LTB MDK MIF NAMPT NECTIN1 NECTIN3 NRG1 NTF3 PDCD1 PDGFA PDGFB PDGFC PDGFD PECAM1 PLD2 PLXNB2 PODXL POMC PROS1 PSAP PTN PTPRC PVR RPS19 SCGB3A1 SCT SELL SEMA3C SEMA4A SEMA7A SIRPA SIRPG SPN SPP1 TG TGFB1 TGFB2 TGFB3 TIGIT TNF TNFRSF11B TNFSF10 TNFSF12 TNFSF13 TNFSF13B TNFSF14 TNFSF15 TNFSF8 TNFSF9 VEGFA VEGFB VGF WNT1 WNT2 WNT3 WNT5A WNT7A XCL1 XCL2

Column: 41375_2026_3049_MOESM4_ESM.xlsx-Table_S6-Unnamed_5; 41375_2026_3049_MOESM5_ESM.xlsx-Table_S6-Unnamed_5
Genes (187): ACKR4 ADGRE5 ADGRG5 ADGRV1 ADORA2A ADORA2B ADORA3 ADRB2 ALCAM ALOX5AP ARF1 ASGR1 AXL C3AR1 C5AR1 CADM1 CCR1 CCR10 CCR2 CCR3 CCR4 CCR5 CCR7 CCR8 CCRL2 CD2 CD200R1 CD209 CD22 CD226 CD244 CD27 CD274 CD34 CD36 CD38 CD40 CD44 CD46 CD47 CD74 CD80 CD86 CD96 CELSR2 CELSR3 CLEC2D CNR2 COLEC12 CR2 CSF1R CXADR CXCL16 CXCR3 DAG1 DPP4 DSG2 EFNB2 EGFR EPHA2 EPHA4 EPHB1 EPHB2 EPHB3 EPHB6 EPOR ERBB4 ESAM FAS FFAR2 FGFR1 FLT1 FLT3 FPR1 FPR2 FPR3 FZD1 FZD2 FZD3 FZD6 GPR19 GPR37 GRIN2A HAVCR2 HBEGF HLA-C HLA-DPA1 HLA-DPB1 HRH1 ICAM1 ICOS IDE IGF1R IGFLR1 IL15RA ITGAL JAM3 KIR3DL2 KLRC1 KLRC2 KLRK1 L1CAM LAMP1 LDLR LILRA4 LILRB1 LILRB2 LILRB4 LRP1 LRP6 LTBR MARCO MC1R MERTK MET MLNR MRC1 MRC2 MRGPRX2 MS4A4A NCR3 NECTIN1 NECTIN2 NECTIN3 NECTIN4 NOTCH1 NOTCH2 NOTCH3 NOTCH4 NRG1 NRP1 NRP2 NTRK1 NTRK3 P2RY6 PDCD1 PDCD1LG2 PDGFRA PDGFRB PGRMC2 PILRA PLAUR PLXNB2 PLXNC1 PLXND1 PTGER3 PTGER4 PTGIR PTPRK PTPRS PVR RIPK1 ROR1 ROR2 SELL SELPLG SEMA4C SEMA4D SIGLEC1 SIGLEC10 SIRPA SLC1A5 SLC7A1 SORL1 SORT1 TBXA2R TFRC TGFBR3 TMEM219 TNFRSF10A TNFRSF10B TNFRSF10D TNFRSF12A TNFRSF13B TNFRSF13C TNFRSF14 TNFRSF17 TNFRSF1A TNFRSF1B TNFRSF25 TNFRSF8 TNFRSF9 TNFSF10 VIPR1 VSIR VSTM1 XCR1

Column: 41375_2026_3049_MOESM4_ESM.xlsx-Table_S8-Unnamed_1; 41375_2026_3049_MOESM4_ESM.xlsx-Table_S8-Unnamed_12; 41375_2026_3049_MOESM4_ESM.xlsx-Table_S8-Unnamed_13; 41375_2026_3049_MOESM5_ESM.xlsx-Table_S8-Unnamed_1; 41375_2026_3049_MOESM5_ESM.xlsx-Table_S8-Unnamed_12; and 1 more
Genes (125): A2ML1 ABCA12 ADGRF4 ALDH3A1 ALDH3B2 ALOXE3 AQP3 ARHGAP40 BPIFC C1orf116 CALML3 CALML5 CASP14 CBLC CCL26 CD163 CD209 CDH1 CDSN CERS3 CFI CLCA2 CLDN1 CLDN4 COL17A1 CPA4 CR1 CWH43 CYP1B1 DEPP1 DIO2 DMKN DSC1 DSC3 DSG1 DSG3 DSP EPN3 ERBB3 ESPN ESRP1 EVPL FAT2 FGFR3 FN1 FOXN1 FXYD3 GFPT2 GGT6 GJB3 GRHL2 GRHL3 HES2 HK3 IGF2BP1 IL22RA1 IL36RN INAVA KLC3 KLK11 KLK5 KLK7 KPRP KRT1 KRT14 KRT15 KRT23 KRT5 KRT78 KRTDAP LAD1 LGALS7B LY6D MAB21L4 MAL2 MARCO MMP12 MXRA5 NCCRP1 NIPAL1 OVOL1 PKP1 PLA2G2F PLA2G4D PLA2G4E PLA2G4F PLOD2 PLTP POF1B PRSS8 PSAPL1 PTGIS PTPRZ1 RAB25 RHOV RNASE7 S100A14 SACK1B SACK1C SACK1F SBSN SCEL SDR16C5 SDR9C7 SERPINB5 SERPINB7 SERPINE1 SLC12A8 SLC15A1 SLC5A1 SOCS3 SPINK5 SPRR2E SPTSSB SULT2B1 TENT5B TFAP2A TGM2 TGM3 TIMP1 TMEM40 TP63 TRIM29 WNT7B WT1

Column: 41375_2026_3049_MOESM4_ESM.xlsx-Table_S9-Unnamed_1; 41375_2026_3049_MOESM4_ESM.xlsx-Table_S9-Unnamed_12; 41375_2026_3049_MOESM4_ESM.xlsx-Table_S9-Unnamed_13; 41375_2026_3049_MOESM5_ESM.xlsx-Table_S9-Unnamed_1; 41375_2026_3049_MOESM5_ESM.xlsx-Table_S9-Unnamed_12; and 1 more
Genes (136): ABTB3 ADCYAP1 ADGRF3 ADIPOQ ADM5 ADPRHL1 ANKRD18B AP3B2 APLP1 AQP7 AUNIP C15orf62 C2CD4C CACNB2 CAMSAP3 CCL11 CENPS CFAP126 CHODL CHRNA10 CLEC19A CLEC4F COL10A1 COMTD1 CPAMD8 CPLX1 CRLF1 DNAH11 DNAJC6 DNASE1L2 DOLK DYNLT5 ECSCR ESYT3 FAM110D FBXO10 FSIP2 GATC GPD1 GPRIN1 GSTM5 H2AC4 HDHD3 HLA-G HOXA4 HSF5 ICAM4 IFT43 IFTAP IL36R IRX5 ITGA10 JMJD7 KNL1 KRT1 KRT80 LARGE2 LCN6 LILRA3 LPL LRRC19 MACROD2 MALRD1 MKRN3 MTARC1 MYO18B MYO1A NDUFAF8 NOXA1 NOXRED1 NRXN3 NTRK3 NUTM2D ODAD1 OTOGL PAPPA2 PCDHGC4 PIWIL2 PKMYT1 PLA1A PLB1 PLD6 PLIN1 PLIN4 PPP4R4 PRICKLE4 PRPH2 PSORS1C1 PTHLH PTTG1 QPCT RAB3C RAD54L RAET1E RGS22 RIMBP3 RIMS4 RNF212B RRM2 RSPO1 SDSL SHLD1 SLC10A5 SLC16A10 SLC29A2 SLC35G2 SLC38A11 SLC39A8 SLC6A17 SLCO4A1 SMC1B SNTG2 SPAG8 SPIRE2 SPTB SV2C TMEM17 TMEM198 TMEM231 TPX2 TROAP TRPV4 TSHR TUBB3 TUFT1 UCHL1 UNC13A UNC5C UQCC2 WASHC2A WNT9A XKR8 ZFAND2A ZFP69 ZFP69B ZIC2

Column: 41375_2026_3049_MOESM4_ESM.xlsx-Table_S10-Bulk_RNA_sequencing_list_of_differentially_expressed_genes_comparing_invasive_ALCL_vs_non_pc_ALCL; 41375_2026_3049_MOESM5_ESM.xlsx-Table_S10-Bulk_RNA_sequencing_list_of_differentially_expressed_genes_comparing_invasive_ALCL_vs_non_pc_ALCL
Genes (874): A2ML1 ABCA12 ABHD17C ABHD3 ACE ADAM19 ADAMTS1 ADAMTS10 ADAMTS14 ADAMTS15 ADAMTS16 ADAMTS4 ADAMTS9 ADAMTSL1 ADAMTSL2 ADAMTSL4 ADD2 ADGRD1 ADGRE2 ADGRF4 AEBP1 AIF1 AK1 AKAP12 AKT1S1 ALDH1A3 ALDH3A1 ALDH3B2 ALOX12B ALOX5 ALOXE3 ALPL ANGPTL4 ANK1 ANPEP AP1B1 AP1M2 AP2A2 APCDD1 APCDD1L APOL1 AQP3 ARG1 ARHGAP11A ARHGAP26 ARHGAP40 ARHGEF10L ARHGEF4 ARHGEF5 ARRB1 ARRB2 ASF1A ASPM ASPRV1 ASTL ATF3 ATG9B ATP12A ATP13A4 ATP2C2 ATP8A1 B3GALNT2 B4GALT1 BACE2 BARD1 BCL6 BGN BHLHE40 BICDL2 BMP1 BNIPL BPIFC BRIP1 BTBD19 C1QA C1QB C1QC C1QTNF1 C1R C1orf116 C2 C21orf91 C3 C3AR1 C4B C5AR1 C7 CACNA1H CALML3 CALML5 CAMK4 CAPNS2 CASD1 CASP14 CASS4 CASZ1 CBLB CBLC CBLL1 CBLN4 CBX5 CCDC154 CCL13 CCL18 CCL26 CCL4 CCL5 CCT6B CD14 CD163 CD19 CD209 CD248 CD274 CD300A CD300C CD300LB CD33 CD7 CDH1 CDHR1 CDKN1A CDO1 CDS1 CDSN CEACAM21 CEBPB CEBPD CENPF CERCAM CERS3 CFB CFI CFP CGN CGREF1 CHPF CHST15 CILP CILP2 CISH CKMT1A CKMT1B CLCA2 CLDN1 CLDN14 CLDN4 CLEC10A CLEC4G CMKLR1 COL14A1 COL17A1 COL6A1 COL6A2 COL6A3 COL6A5 COL6A6 COL8A1 COLGALT1 COLGALT2 COMP CORO2A COX5A CPA4 CPXM1 CPXM2 CR1 CRYBG2 CRYGN CSF1 CSF1R CSF2RA CSGALNACT1 CSRNP1 CST3 CST6 CST7 CTIF CTNNBIP1 CTNS CTPS1 CTSH CTSV CTTNBP2 CWH43 CXCL16 CXCR6 CXXC5 CYBA CYP1B1 CYP4F22 CYTH1 DAB2IP DCUN1D3 DDIT4 DDX59 DEGS2 DEPP1 DHCR24 DIO2 DLG4 DLX3 DMKN DNAH8 DNAJB1 DOK2 DOK3 DPEP2 DPT DSC1 DSC3 DSG1 DSG3 DSP DTHD1 DUOX2 DUSP1 DUSP2 DUSP5 DYNLL2 DYSF E2F8 ECEL1 ECM1 EFEMP1 EGLN3 EHD2 ELOVL5 EMILIN2 ENG EPB41L2 EPB41L4B EPHB6 EPN3 EPPK1 EPS8L1 ERBB3 ERN1 ESPN ESRP1 ESYT3 EVPL EXPH5 EZH2 EZR F13A1 F3 FADS3 FAIM2 FAM107B FAM111B FAM20A FAM20C FAM25A FAM43B FANCF FARSB FAT2 FBLN1 FBLN2 FBLN7 FBN1 FBXO22 FBXO43 FCER1G FCGR2B FCGR2C FCGRT FCMR FCRL3 FCRL6 FCRLB FDPS FES FGD2 FGFR3 FGR FHAD1 FHIP1A FIRRM FKBP10 FKBP11 FKBP5 FLG FLNC FLOT1 FN1 FOLR2 FOS FOSB FOSL2 FOXN1 FOXO3 FRAT1 FRMPD1 FTL FXYD3 GAA GAB2 GABRB2 GADD45B GALNT15 GALNT2 GASK1A GBGT1 GDPD2 GDPD5 GFI1 GFPT2 GGT5 GGT6 GIMAP6 GINS1 GJB3 GJB4 GJB5 GLIS3 GLTP GLUL GNA14 GPR63 GPRIN2 GPX1 GRB7 GREM1 GRHL1 GRHL2 GRHL3 GRIN2D GRINA GSTZ1 HAL HAPLN3 HAS1 HAVCR2 HELLS HES2 HES4 HES7 HK3 HLX HMCN2 HMGCR HMGCS1 HMGN1 HOPX HOXB9 HPCAL1 HR HRH1 HS6ST2 HSD3B7 HSF4 HSPA1A HSPA1B HSPA6 HSPB1 HSPH1 HTRA3 ICAM1 ICAM5 IFITM3 IFNGR2 IGF1 IGF2BP1 IGFBP3 IGFBP4 IGFBP6 IGSF3 IGSF9 IL10RA IL17RA IL18R1 IL20RB IL22RA1 IL31RA IL33R IL36RN IL4I1 IL7R INAVA INHBE INTS7 IPCEF1 IPPK IRF6 IRS2 IRX2 ISLR ITGA5 ITGAM ITGAX ITGB2 ITGBL1 ITIH4 ITK ITPKC ITPRIP ITPRIPL2 IVL JUN JUNB JUP KCNC3 KCNE1 KCNE4 KCNK3 KCNQ1 KDF1 KDM6B KIAA0513 KIAA1755 KIF11 KIF23 KLC3 KLF2 KLF5 KLF9 KLK10 KLK11 KLK5 KLK7 KLK8 KNL1 KPLCE KPRP KRT1 KRT10 KRT14 KRT15 KRT23 KRT5 KRT77 KRT78 KRT80 KRTDAP LAD1 LAIR1 LAMB2 LANCL2 LCE1A LCE1C LCE2B LCE2C LGALS3BP LGALS7B LHFPL6 LILRB1 LILRB2 LILRB4 LILRB5 LIPK LOX LOXL3 LPAR3 LRP1 LRRC25 LRRC32 LRRC4C LRRIQ3 LRRK1 LRRN2 LTB4R LTB4R2 LTBP2 LTBP3 LY6D LYPD3 LYPD6B LYVE1 MAB21L4 MAFB MAFF MAFG MAL MAL2 MAN1C1 MARCO MARVELD1 MAT1A MCCC2 MCHR1 MCOLN1 MEDAG METRNL MFHAS1 MFSD12 MFSD6 MGAT1 MGP MIER3 MINAR2 MMP19 MMP27 MN1 MPP7 MRC1 MRC2 MS4A4A MS4A4E MSMO1 MST1R MT2A MUC15 MXRA5 MYC MYH1 MYH14 MYO1E NACC2 NBL1 NCAPG2 NCCRP1 NCF2 NCF4 NCKAP5L NCOA5 NECTIN1 NECTIN2 NECTIN4 NEK6 NFAM1 NFATC1 NFIL3 NFKBID NGFR NID2 NINJ1 NIPAL1 NIPAL4 NKG7 NKPD1 NLGN2 NLGN4X NLRP3 NLRP6 NNMT NPDC1 NR1H3 NR4A1 NRP2 NRXN2 NUCB1 NUP62CL OAF OARD1 OVOL1 P2RX5 P3H3 P4HA2 PAK6 PALB2 PAPSS2 PAXIP1 PCBP3 PCDH15 PCOLCE PDCD1 PDE4C PDGFRL PDLIM3 PDXK PDZD7 PER1 PERP PEX1 PFKFB3 PFKFB4 PGGHG PGLYRP3 PGLYRP4 PIM1 PIP5K1C PKD2 PKP1 PKP3 PLA2G2A PLA2G2D PLA2G2F PLA2G3 PLA2G4D PLA2G4E PLA2G4F PLAAT4 PLAT PLAUR PLB1 PLBD2 PLD1 PLD3 PLD5 PLEK PLEK2 PLK3 PLK4 PLOD1 PLOD2 PLTP PLXNB2 PLXND1 PNKD PNMA2 PNPLA1 PODN POF1B POPDC1 POU3F1 PPFIA4 PPIA PPL PPP1R14C PPP1R15A PRAM1 PREX1 PRF1 PRKCA PRKCQ PRMT3 PRODH PROK2 PROM2 PRR5L PRSS22 PRSS36 PRSS8 PTAFR PTGER2 PTGIS PTP4A3 PTPRE PTPRF PTPRH PTPRZ1 PURB PXDC1 PXN R3HDM4 RAB11FIP1 RAB20 RAB25 RAB27B RABGAP1L RAD1 RAMP1 RAPGEFL1 RARRES2 RASA3 RASGRP3 RASL11B RASSF10 RASSF4 RBAK RBBP7 RBL1 RBM3 RBM47 RBPJ RCAN1 RCN3 RDH12 RFLNA RHBDF2 RHOB RHOH RHOU RHOV RHPN1 RIPK4 RNASE1 RNASE7 RNASET2 RNF212B RNF39 RNF43 ROR2 RRBP1 RRM2 RSPO2 RSPO4 RYR2 S100A14 S1PR3 SACK1A SACK1B SACK1C SACK1F SACK1G SARDH SBNO2 SBSN SCARF1 SCEL SCML4 SCN1B SCNN1A SCNN1B SDR16C5 SDR9C7 SELENOI SELENON SELPLG SEMA6B SEPTIN10 SERINC5 SERPINA1 SERPINB13 SERPINB5 SERPINB6 SERPINB7 SERPINE1 SERPINF1 SERPINF2 SERPING1 SERPINH1 SESN2 SEZ6L SFRP4 SFXN5 SH2B2 SH2D2A SH3RF2 SHLD2 SIDT2 SIGIRR SIGLEC1 SIGLEC9 SIPA1 SIRPA SIRPB2 SLC11A1 SLC12A7 SLC12A8 SLC15A1 SLC15A3 SLC16A3 SLC17A9 SLC25A15 SLC25A48 SLC26A6 SLC2A10 SLC2A3 SLC2A5 SLC35D1 SLC39A2 SLC43A2 SLC47A2 SLC49A3 SLC5A1 SLC6A11 SLC6A14 SLC7A1 SLC8B1 SLCO2B1 SLCO3A1 SLCO4A1 SLURP1 SMC6 SMCO4 SMOC2 SNED1 SNX8 SOCS3 SOWAHC SOX15 SP4 SPI1 SPINK5 SPOCD1 SPON1 SPR SPRR2D SPRR2E SPRR2G SPRY1 SPTBN2 SPTSSB SQLE SRGAP1 SRPK1 SRPX SSBP4 SSC5D STAB1 STARD8 STMN1 STRA6 SUB1 SULF1 SULF2 SULT2B1 TACSTD2 TAMALIN TBC1D2 TBKBP1 TBXAS1 TCN2 TENT5B TFAP2A TFAP2C TGM2 TGM3 TGM5 THBD THBS4 THEMIS2 THY1 TIMP1 TMCC2 TMEM150B TMEM154 TMEM176A TMEM40 TMPRSS11F TMT1A TNFRSF1A TNFSF14 TNNT3 TNS3 TNS4 TP53AIP1 TP63 TPCN1 TPH1 TPO TPP1 TRIM29 TRIM37 TRMT6 TSPAN15 TSPAN4 TTLL7 TTPAL TTYH2 UBASH3A UBASH3B UBIAD1 UBXN2A UCHL1 UNC93A UPP1 USP1 UTP25 VANGL1 VDR VEGFA VENTX VPS9D1 VSIG4 VSIR WDHD1 WDR81 WDR86 WFDC12 WFDC5 WNT16 WNT2 WNT4 WNT7B WT1 XRCC2 YBX3 YPEL4 ZDHHC13 ZFP36 ZFP36L2 ZNF107 ZNF3 ZNF331 ZNF33B ZNF398 ZNF507 ZNF750 ZNF789 ZSCAN18
